Paper: PMC11077240
Source: Rummagene, which extracts columns of genes from supplementary tables. Genes are given as human symbols even where the study used another organism, and not in the table's order.

Column: FSN3-12-3759-s003.xlsx-677_pairs-Gene_name
Genes (463): RGS17, RHO, P3H1, FLT3, CFTR, MAP3K8, EGFR, GRIA1, FLT4, CHRM1, CA14, CDK4, CASP8, HSP90AA1, JUND, HTR3A, GALR2, AVPR1B, MAPK10, FUT7, SMAD4, CXCL8, ABL1, DLG4, EBP, KAT2B, HMGB1, PAEP, GALNT2, SELL, CA1, FAS, EP300, FTL, HCAR2, HSD11B1, PRKCB, TLR4, FABP2, DUSP3, ECI2, CYP2C9, JUN, HAMP, CHRM3, YES1, PLAU, PPP2CB, RXRG, PLK1, HTR1D, CDC42, SELE, G6PC1, OR5D18, ARNT, HNRNPA1, NR1H3, ALOX5, PTGS1, KDM1A, HTR1A, IKBKB, IL12B, PDGFRB, CYP19A1, ATG12, TNFSF11, CCNB1, CYP2D6, AHSG, S100A4, MAOB, PPP2CA, DBH, SLC15A1, CXCR1, AURKB, CA2, NEK6, ATG4B, ALK, IQGAP1, CYP3A4, GPR35, HIF1A, SEC14L3, CYP2C8, TMLHE, NR4A2, BCL2, CRHR1, ESR1, RET, CA7, CA13, ELANE, ADRA2C, TFAP2A, DRD5, TGM2, HIF1AN, ARF6, ST13, NEK2, NCOA1, NFKB1, PKM, TBXA2R, VPS13D, GRIN1, ADRA1B, CDK5R1, TRPV1, HINT1, PTK2, CA9, LY96, RAF1, CNR2, SNCA, GSK3B, STK33, CA6, NTS, FKBP1A, CXCL2, APP, BACE1, SIN3A, CYP2A6, HRH2, PIK3CG, HMOX1, GLO1, CCR4, SCN5A, P4HA1, IPMK, HSPA1A, DRD4, TRAPPC3, ACOT11, PON1, PRKAA1, CHRM4, BIRC5, HNF4G, HTR5A, ESR2, SMAD2, CEBPB, EZH2, PVR, GNAZ, AFP, P3H2, HIBCH, FBP1, CTRC, TNF, CCNE1, ABCG2, HK1, RELA, TRPA1, PREP, PIK3R1, PLK4, PSMB5, BDNF, TCF4, DGKA, GABRA1, HBB, SEC14L2, HDAC6, CA5B, SEM1, SOD1, ALB, GCLC, KMT2A, HCK, GRM5, KDR, SORD, DAPK1, SYK, PRKACG, PIM1, CDK2, PPT1, NQO2, CA3, EIF3F, PDE4B, FABP5, CASP3, PHYH, CBR1, AMY1A, ABCB11, BBOX1, PPARA, VHL, XDH, FABP1, ACTB, CA4, DYRK1A, HNF4A, ATG5, OPRL1, TRPV3, PTPN1, TYR, PPARG, ADRA2A, MPO, COL2A1, CDK1, ARF1, NFYA, BCHE, MAPK3, HGF, ANTXR2, HPGDS, ADRB2, EPHB4, CDKN1A, CHRM2, ABCB1, ARL6IP5, ITGB3, PLIN2, PGP, RING1, CA5A, NR5A1, NCOR2, ELAVL3, VEGFA, NT5E, GUSB, FUT6, NEU2, CYP11A1, IGF1R, PRKAB1, CCND1, GAPDH, ABCA1, BCR, DAO, FFAR3, SLC6A4, PMP2, SP1, F2, AKR1C3, THRB, PIK3CB, BAD, STAT3, GABRG2, HTR6, CSNK2A3, CXCL10, TNFRSF11A, EIF4E, CREB1, CYP1A1, CD40LG, MMP2, POMC, BECN1, STK17B, EIF4EBP1, KDM5D, PRKACA, UBA1, XPO1, NR3C1, VIM, GSR, CSNK2A1, INS, IL6, PDE10A, PTGS2, ABCC1, SQLE, EGR1, LALBA, SH2D3A, MMP9, STAT1, NUAK1, PRKACB, ABCC3, CKM, CALM1, NOS2, AR, TRPM8, CAT, CREBBP, P4HTM, PRSS3, CACNA1H, EGLN1, MAOA, LEF1, ABCC11, AKR1B1, SREBF2, CD36, CD38, MCL1, AVPR2, CA12, PPP3R1, BAX, PPARD, CYP2B6, FOS, HSPA2, HSD17B2, RXRA, MET, ADORA3, MAP2K1, CSNK2B, PKIA, LIG1, DNM1, PLA2G2D, P3H3, CYP1A2, PRKAA2, TRADD, PTGDS, ATP5F1C, MAPK14, ELAVL1, PYGL, GABRB2, IL4, MAPK1, FFAR2, EGF, OPRK1, OXTR, ITGAV, ACP3, SOD2, GPR84, MMP12, OPRM1, SHBG, ATP5F1B, BRAF, EGLN3, TACR1, H2AX, ALOX15B, OGFOD1, IL12A, PRKCA, TH, HMGCR, PLA2G1B, ALKBH3, FABP4, ADRA2B, MMP3, CTRB1, LCN2, LCK, ATP5F1A, EIF4G1, FGB, MMP1, ABCC2, PGR, SELP, CDK6, TOP2A, PKN1, SRR, ACE, CYP2C19, CYP1B1, ANTXR1, PAM, PLOD2, TRPC5, SMAD3, GUCA1A, OGFOD2, HTR7, AKT1, PRKCG, PLOD3, PRSS2, OPRD1, AURKA, PLOD1, PDGFB, CKB, ALOX15, RUVBL2, NR1I3, MIF, POLB, FABP3, CALM2, CTSL, DPP4, CDKN1B, NFKBIA, GRIN2B, ST3GAL1, CHRM5, SUZ12, PPP3CA, GNAI2, RXRB, ABCC4, FASLG, ALKBH2, CTNNB1, STAR, ROCK2, HSF1, MMP13, UGT3A1, G6PD, EPHX2, PLAT, SRC, GM2A, ERBB2, RCVRN, PDIA2, ADRA1A, BCL2L1, EGLN2, SEC14L4, NR1I2, ACHE, TTR, DRD1, DPP3, CAMK2B, SIRT3, ING2, CD40, SF3B3, AHR, DHCR7

Column: FSN3-12-3759-s001.xlsx-34-Gene
Genes (34): TLR3, IL10, BMAL1, SIRT1, ESR1, CNR1, IL6, CYP2E1, TNFRSF1B, ICAM1, SOD1, RIPK3, PPARA, RTN4, ADORA1, MYD88, CNR2, ALOX15, CAV1, NFE2L2, CCL2, CAMP, TNFRSF1A, CD14, PRMT1, NR3C1, NR1H4, TLR4, MCAT, MANF, STAT3, SNX10, IRF3, RGN
